Paper: PMC8832557 (part 1 of 2)
Source: Rummagene, which extracts columns of genes from supplementary tables. Genes are given as human symbols even where the study used another organism, and not in the table's order.

Column: mmc2.xlsx-C0004153-Gene
Caption: altered genes of four metabolic diseases were selected from DisGeNET and Open Target database (**Tables S1**)  Table S1. DisGeNET query with four metabolic diseases, related to Figure 1
Genes (1848): A2M, AAAS, ABCA1, ABCA12, ABCA4, ABCB6, ABCC1, ABCC11, ABCC6, ABCC8, ABCD1, ABCG1, ABCG2, ABCG5, ABCG8, ABHD2, ABI2, ABO, ABR, ACACA, ACAN, ACAT1, ACCS, ACE, ACE2, ACER2, ACKR1, ACKR3, ACLY, ACOT7, ACP1, ACP3, ACP5, ACSL1, ACSS2, ACTA2, ACTB, ACTRT1, ADA, ADAM10, ADAM12, ADAM15, ADAM17, ADAM33, ADAM8, ADAM9, ADAMTS1, ADAMTS13, ADAMTS18, ADAMTS3, ADAMTS4, ADAMTS5, ADAMTS7, ADCY10, ADCY8, ADCY9, ADCYAP1, ADD1, ADGRA2, ADH5, ADIPOQ, ADIPOR1, ADIPOR2, ADK, ADM, ADM2, ADRA1A, ADRA2B, ADRB2, ADRB3, ADTRP, AGER, AGPAT2, AGRP, AGT, AGTR1, AGTR2, AGXT, AGXT2, AHCY, AHR, AHRR, AHSA1, AHSG, AIF1, AIM2, AIMP1, AIMP2, AKAP12, AKR1B1, AKR1B10, AKT1, AKT1S1, AKT2, AKT3, ALB, ALCAM, ALDH2, ALKBH1, ALMS1, ALOX12, ALOX15, ALOX15B, ALOX5, ALOX5AP, ALPL, AMH, AMOT, ANGPT1, ANGPT2, ANGPTL2, ANGPTL3, ANGPTL4, ANGPTL6, ANGPTL8, ANKS1B, ANPEP, ANTXR1, ANXA1, ANXA2, ANXA5, AOC2, AOC3, AP2A1, APC, APCS, APEX1, APLN, APLNR, APOA1, APOA2, APOA4, APOA5, APOB, APOBEC1, APOBR, APOC1, APOC2, APOC3, APOE, APOH, APOL1, APOL6, APOM, APP, APPL1, APRT, AQP1, AR, ARCN1, ARG1, ARHGAP18, ARHGAP24, ARHGEF1, ARHGEF2, ARHGEF26, ARHGEF28, ARHGEF5, ARID5B, ARL6IP1, ARMH1, ARR3, ARSB, ARSI, ARSL, ARTN, AS3MT, ASS1, ATF2, ATF4, ATG13, ATG16L1, ATG5, ATG7, ATIC, ATM, ATN1, ATOH1, ATOX1, ATP2B1, ATP6AP2, ATP6V0A2, ATP7A, AUNIP, AURKA, AZGP1, AZU1, B2M, BACE1, BAMBI, BANF1, BATF3, BAX, BCL2, BCL3, BCR, BDKRB2, BDNF, BECN1, BEST1, BGLAP, BGN, BHLHE22, BIK, BIRC3, BLM, BMAL1, BMP2, BMP4, BMP7, BMS1, BPIFB4, BRAP, BRCA1, BRD7, BRD8, BRINP1, BRINP3, BRS3, BSCL2, BSG, BTLA, C1D, C1QBP, C1QL3, C1QTNF1, C1QTNF12, C1QTNF5, C1QTNF6, C1QTNF9, C3, CA1, CA2, CACNA1C, CACNA2D4, CAD, CALR, CALU, CAMKK2, CAMP, CANX, CAP1, CAPG, CAPN1, CAPN10, CARD8, CARD9, CARHSP1, CASP1, CASP3, CASP9, CASR, CAST, CASZ1, CAT, CAV1, CAVIN1, CBS, CCAR2, CCDC8, CCDC80, CCHCR1, CCL1, CCL11, CCL17, CCL18, CCL19, CCL2, CCL20, CCL21, CCL22, CCL23, CCL25, CCL3, CCL4, CCL4L1, CCL4L2, CCL5, CCL7, CCL8, CCN1, CCN2, CCN3, CCN5, CCND1, CCR2, CCR3, CCR5, CCR6, CCR7, CCR8, CCR9, CD14, CD163, CD180, CD19, CD1D, CD248, CD27, CD274, CD28, CD34, CD36, CD40, CD40LG, CD44, CD46, CD47, CD59, CD5L, CD68, CD69, CD70, CD74, CD80, CD81, CD86, CD99, CDC42, CDH1, CDH13, CDH5, CDK2, CDK5, CDK9, CDKAL1, CDKN1A, CDKN1B, CDKN1C, CDKN2A, CDKN2B, CDSN, CEACAM1, CEBPA, CEBPB, CEL, CELA2A, CES1, CES3, CETP, CFDP1, CFH, CH25H, CHDH, CHGA, CHI3L1, CHIT1, CHMP2B, CHRM3, CHRNA4, CHRNA5, CHST3, CIDEC, CIP2A, CISD1, CISH, CIT, CLCF1, CLCN2, CLDN1, CLDN7, CLEC4D, CLEC4E, CLEC5A, CLEC6A, CLEC7A, CLEC9A, CLIC1, CLIC4, CLOCK, CLU, CMA1, CMKLR1, CNBP, CNN2, CNP, CNR1, CNR2, CNTN3, COL15A1, COL18A1, COL1A2, COL3A1, COL4A1, COLEC12, COMP, COMT, COPB2, COPE, COPS5, CORT, COX5A, COX8A, CP, CPB2, CPOX, CPT2, CR1, CREB1, CREB3, CREB3L3, CREG1, CRISP2, CRK, CRMP1, CRP, CRY1, CRYGD, CSF1, CSF1R, CSF2, CSF2RB, CSF3, CSGALNACT2, CST3, CTBS, CTCF, CTF1, CTH, CTNNB1, CTNND1, CTPS1, CTSB, CTSC, CTSD, CTSG, CTSK, CTSL, CTSS, CX3CL1, CX3CR1, CXADR, CXCL1, CXCL10, CXCL12, CXCL13, CXCL14, CXCL16, CXCL2, CXCL8, CXCL9, CXCR2, CXCR3, CXCR4, CXCR6, CYBA, CYBB, CYGB, CYLD, CYP19A1, CYP1A1, CYP1A2, CYP26A1, CYP26B1, CYP27A1, CYP27B1, CYP2B6, CYP2C19, CYP2C8, CYP2C9, CYP2D6, CYP2E1, CYP2J2, CYP3A4, CYP3A5, CYP4F2, CYP7A1, CYSLTR1, DAB2, DAB2IP, DAG1, DAPK2, DBN1, DBP, DCLK3, DCN, DCTN4, DCTN6, DDAH1, DDAH2, DDIT3, DDR1, DDR2, DECR1, DEFB103A, DEFB103B, DEFB4A, DEFB4B, DENR, DGAT1, DHCR24, DHCR7, DHX40, DIO2, DKK1, DKK3, DLC1, DLD, DLEC1, DLL4, DMD, DMRT1, DNAH8, DNASE1, DNER, DNM1L, DNMT1, DNMT3B, DOCK4, DPP4, DPP8, DPP9, DSC1, DSPP, DUSP1, DUSP5, DYM, DYNLL1, EARS2, EBF1, EBI3, EBNA1BP2, ECE1, ECE2, ECSCR, EDA, EDN1, EDN3, EDNRA, EDNRB, EFNB1, EGF, EGFL7, EGFR, EGLN3, EGR1, EHMT1, EID1, ELANE, ELAVL1, ELAVL2, ELK1, ELMO1, ELN, ELOVL6, EMP1, ENG, ENHO, ENPP1, ENPP7, ENTPD1, EPAS1, EPHA1, EPHA2, EPHB2, EPHX2, EPO, EPRS1, EREG, ERG, ERN1, ESAM, ESM1, ESR1, ESR2, ETS1, EVPL, EZH2, F10, F11, F11R, F12, F13A1, F2, F2R, F2RL1, F3, F5, F7, FA2H, FABP2, FABP3, FABP4, FABP5, FADS1, FADS2, FAM20C, FAP, FAS, FASLG, FAT1, FBLN2, FBN1, FBN2, FBRS, FBXO3, FBXO8, FCGR2A, FCGR2B, FCGR3A, FCGR3B, FCRL6, FDPS, FETUB, FFAR1, FFAR4, FGA, FGB, FGF1, FGF12, FGF13, FGF19, FGF2, FGF21, FGF23, FGFR1, FGFR4, FGG, FHL2, FLNA, FLT1, FLT4, FMO3, FMOD, FN1, FNDC5, FOLR2, FOS, FOSB, FOXA3, FOXM1, FOXO1, FOXO3, FOXO4, FOXP1, FOXP3, FPR2, FRS2, FST, FSTL3, FTH1, FTO, FURIN, FUT3, FUT7, FUT8, FYN, FZD5, GABPA, GADD45A, GAL3ST1, GAS6, GAST, GATA2, GATA4, GATD3, GC, GCA, GCG, GCGR, GCH1, GCK, GCKR, GCLM, GDF11, GDF15, GDF2, GFER, GFM1, GGCX, GGTLC1, GH1, GHRHR, GHRL, GHSR, GIP, GJA1, GJA4, GJA5, GLI2, GLO1, GLP1R, GLRX, GNB3, GOLGA6A, GOLGB1, GORASP1, GOSR2, GOT2, GP1BA, GP6, GPBAR1, GPER1, GPI, GPIHBP1, GPR119, GPR162, GPR39, GPR42, GPR55, GPX1, GPX4, GRAP2, GREM1, GRN, GSK3B, GSR, GSTK1, GSTM1, GSTM2, GSTO1, GSTT1, GTF2H1, GTF3A, GUCY1A1, GYPC, GZMB, H4C1, H4C11, H4C12, H4C13, H4C14, H4C15, H4C2, H4C3, H4C4, H4C5, H4C6, H4C8, H4C9, H6PD, HABP2, HACD4, HAL, HAMP, HAS2, HAS3, HAT1, HAVCR1, HAVCR2, HBEGF, HBP1, HCAR2, HCAR3, HCRT, HDAC1, HDAC3, HDAC5, HDAC6, HDAC9, HDC, HDLBP, HES1, HEXIM1, HFE, HGD, HGF, HGS, HHIPL1, HIF1A, HILPDA, HLA-A, HLA-B, HLA-C, HMBOX1, HMGA1, HMGA2, HMGB1, HMGCR, HMOX1, HNF1A, HNF4A, HNRNPU, HOXA1, HOXB9, HP, HPGDS, HPSE, HPX, HRH1, HRH2, HS3ST1, HSD11B1, HSF1, HSH2D, HSP90AA1, HSP90B1, HSPA14, HSPA1A, HSPA1B, HSPA2, HSPA4, HSPA5, HSPB1, HSPB2, HSPB3, HSPB8, HSPD1, HSPG2, HTATIP2, HYLS1, ICAM1, ICOS, ID1, ID3, IDH2, IDO1, IFI27, IFNA1, IFNA13, IFNG, IGF1, IGF1R, IGF2, IGF2R, IGFBP1, IGFBP3, IGFBP5, IGFBP7, IGSF1, IKBKB, IL10, IL11, IL13, IL15, IL17A, IL17B, IL17D, IL17F, IL18, IL18BP, IL19, IL1A, IL1B, IL1RN, IL2, IL20, IL21, IL22, IL23A, IL23R, IL25, IL27, IL27RA, IL2RA, IL32, IL33, IL33R, IL34, IL37, IL38, IL4, IL5, IL6, IL6R, IL6ST, IL7, IL9, ILK, INPP5D, INPP5K, INS, INSIG2, INSR, INTU, IRAK1, IRAK4, IRF1, IRF2, IRF2BP2, IRF3, IRF5, IRF6, IRF8, IRGM, IRS1, IRS2, ISG20, ITGA2, ITGA2B, ITGA5, ITGAD, ITGAE, ITGAL, ITGAM, ITGAV, ITGAX, ITGB2, ITGB3, ITGB4, ITGB5, ITIH4, ITPR1, ITPR2, ITPR3, IVD, JAG1, JAK2, JAM3, JCAD, JPH3, JUN, JUNB, JUND, JUP, KALRN, KAT5, KCNE2, KCNH4, KCNH8, KCNJ11, KCNMB1, KCTD15, KDM4A, KDM5D, KDM6B, KDR, KERA, KHDRBS1, KIF6, KISS1, KISS1R, KIT, KL, KLF14, KLF15, KLF2, KLF4, KLF5, KLK1, KLK3, KLRC4-KLRK1, KLRG1, KLRK1, KMT2A, KMT2B, KMT2D, KMT2E, KNG1, KPNA3, KPNA4, KRIT1, KRT20, LAD1, LAG3, LAIR1, LANCL1, LBP, LBR, LCAT, LCN2, LCOR, LDB2, LDHA, LDLR, LDLRAP1, LECT2, LEP, LEPR, LGALS14, LGALS3, LGALS3BP, LGMN, LIF, LILRB1, LILRB4, LIPA, LIPC, LIPE, LIPG, LMNA, LMNB1, LMOD1, LOC102724023, LOC102724197, LOX, LPA, LPAR1, LPAR2, LPAR4, LPCAT3, LPL, LPP, LRP1, LRP2, LRP2BP, LRP5, LRP6, LRP8, LRRC32, LSAMP, LTA, LTA4H, LTB, LTB4R, LTB4R2, LUM, LYPLA1, LYST, LYZ, MAFB, MAGEC3, MAGEE2, MAGI1, MAGI2, MAK16, MALT1, MAML1, MAOA, MAP2K1, MAP2K7, MAP3K10, MAP3K5, MAP3K7, MAP4K4, MAPK1, MAPK14, MAPK3, MAPK7, MAPK8, MAPK9, MARCHF10, MARK2, MARK4, MAS1, MAZ, MBL2, MBTPS1, MC1R, MC4R, MCAM, MCF2L, MCL1, MCM3, MDK, MDM2, MECP2, MED1, MEF2A, MEF2C, MEFV, MERTK, METRN, MFAP1, MFGE8, MFN2, MFRP, MGLL, MGP, MIA3, MICA, MICOS10-NBL1, MICU1, MIF, MINDY4, MLC1, MLKL, MLXIPL, MMD, MMP1, MMP10, MMP11, MMP12, MMP13, MMP14, MMP17, MMP2, MMP3, MMP7, MMP8, MMP9, MMRN1, MNDA, MOCOS, MOK, MPEG1, MPO, MPRIP, MPZL2, MRC1, MRTFA, MS4A1, MSR1, MSRA, MST1, MST1R, MSTN, MT-CO1, MT-CO2, MT-CYB, MT1F, MT2A, MTAP, MTHFD2, MTHFR, MTOR, MTRR, MTSS1, MTTP, MUC1, MUC16, MVP, MYC, MYD88, MYDGF, MYH11, MYH15, MYH9, MYLK, MYOCD, MZB1, NAA10, NAA25, NAAA, NAGLU, NAMPT, NANOS2, NANOS3, NANS, NAT2, NAXE, NBAS, NBEAL2, NBL1, NBN, NCEH1, NCF1, NCF2, NCOR1, NDUFA2, NDUFAB1, NECTIN1, NECTIN2, NEDD4, NES, NEU1, NEXN, NF1, NFAT5, NFE2, NFE2L2, NFIA, NFKB1, NFKB2, NFKBIA, NGB, NGFR, NIF3L1, NINJ2, NISCH, NKX2-5, NLRP3, NME1-NME2, NME2, NNMT, NNT, NOD1, NOD2, NOP2, NOS1, NOS1AP, NOS2, NOS3, NOTCH1, NOTCH2, NOTCH3, NOX1, NOX4, NOX5, NOXA1, NPC1, NPC1L1, NPEPPS, NPHS2, NPPA, NPPB, NPPC, NPR3, NPY, NQO1, NR0B1, NR0B2, NR1D1, NR1H3, NR1H4, NR1I2, NR1I3, NR2F2, NR3C1, NR3C2, NR4A1, NR4A2, NR4A3, NR5A2, NR6A1, NRF1, NRG1, NRG4, NRIP1, NRP1, NSUN5, NT5E, NTN1, NUP62, OCLN, OGA, OGG1, OGN, OLR1, OPRK1, OR10A4, ORAI1, ORMDL3, OSBP, OSBPL1A, OSBPL8, OSCAR, OSCP1, OSGIN1, OSM, OSMR, P2RX1, P2RX2, P2RX3, P2RX4, P2RX5, P2RX6, P2RX7, P2RY1, P2RY12, P2RY13, P2RY2, P4HB, PACS2, PADI1, PADI4, PAEP, PAH, PAK1, PALD1, PALLD, PANX1, PAOX, PAPPA, PAQR7, PARP1, PARP3, PATZ1, PC, PCDH8, PCLAF, PCNA, PCOLCE, PCOLCE2, PCP4, PCSK1, PCSK5, PCSK6, PCSK9, PCYT1B, PDCD4, PDCD5, PDCD6IP, PDE1A, PDE4A, PDE4D, PDE5A, PDE9A, PDGFA, PDGFB, PDGFC, PDGFD, PDGFRB, PDIA2, PDIK1L, PDK1, PDK4, PDLIM5, PDLIM7, PDZK1, PEBP1, PECAM1, PEMT, PF4, PGC, PGF, PGPEP1, PHACTR1, PHF14, PHOX2B, PIEZO1, PIK3CA, PIK3CB, PIK3CD, PIK3CG, PIK3R3, PIK3R5, PIN1, PINK1, PINX1, PIP, PITX2, PITX3, PKM, PLA2G10, PLA2G12A, PLA2G15, PLA2G1B, PLA2G2A, PLA2G2D, PLA2G3, PLA2G4A, PLA2G4C, PLA2G6, PLA2G7, PLAAT1, PLAG1, PLAT, PLAU, PLAUR, PLB1, PLEKHO1, PLG, PLIN1, PLIN2, PLIN5, PLPP3, PLTP, PLXNA2, PMPCA, PNKD, PNO1, PNP, PNPLA2, PNPLA3, PODN, PODXL, POLDIP2, POMC, PON1, PON2, PON3, POSTN, POT1, POTEF, POU2F1, POU2F3, PPARA, PPARD, PPARG, PPARGC1A, PPBP, PPIA, PPIG, PPM1D, PPP1R1A, PPP1R3B, PPP2R2A, PRAP1, PRDM1, PRDX1, PRDX4, PREP, PRG4, PRKAA1, PRKAA2, PRKAB1, PRKAR1A, PRKCA, PRKCB, PRL, PRMT3, PRNP, PROC, PROCR, PROS1, PROX1, PRRX1, PRSS55, PRTN3, PSAT1, PSMA6, PSMB8, PSMC5, PSMD7, PSMD9, PSME3, PSRC1, PSTPIP2, PTAFR, PTBP1, PTEN, PTGDS, PTGER3, PTGER4, PTGES, PTGIR, PTGIS, PTGS1, PTGS2, PTH, PTHLH, PTK2B, PTN, PTOV1, PTPA, PTPN1, PTPN11, PTPN2, PTPN22, PTPN6, PTPRF, PTX3, PVR, PYCARD, RABEPK, RAC1, RAC2, RAG1, RAG2, RARA, RARB, RARRES2, RASA1, RASGRF1, RBMS3, RBP4, RCAN1, RCBTB1, RCE1, RCN2, REG1A, RELA, RELN, REN, RENBP, RETN, RETNLB, RFC1, RFC2, RFX1, RFX5, RGCC, RGS1, RGS2, RGS3, RGS5, RGS7, RHBDF2, RHOA, RIPK2, RIPK3, RLN2, RMC1, RNASE1, RNASE3, RNF19A, RNF213, ROBO3, ROCK1, ROCK2, ROR2, RORA, ROS1, RPS19, RPS6KA1, RPSA, RSAD2, RUNX2, RXRA, RYR3, S100A1, S100A12, S100A7, S100A7A, S100A8, S100A9, S100B, S1PR1, SAA1, SAA2, SAMD1, SAMD4A, SAMD9, SAMSN1, SASH1, SAT1, SCAP, SCARA5, SCARB1, SCD, SCG2, SCN7A, SCO2, SCP2, SDC1, SDC4, SELE, SELENBP1, SELENOS, SELL, SELP, SELPLG, SEMA3E, SEMA4D, SEMA6A, SEMA7A, SENP2, SERPINA1, SERPINA12, SERPINA3, SERPINB9, SERPIND1, SERPINE1, SERPINF1, SERPINF2, SERPING1, SESN2, SETD2, SFRP4, SFRP5, SFTPA1, SFTPA2, SFTPD, SGCB, SGMS1, SGMS2, SGPL1, SGSM3, SH2B3, SHBG, SHC1, SIGIRR, SIGLEC1, SIGLEC9, SIRPA, SIRT1, SIRT2, SIRT3, SIRT6, SIRT7, SKP2, SLAMF7, SLC11A2, SLC12A3, SLC16A3, SLC16A8, SLC17A4, SLC17A5, SLC22A1, SLC25A20, SLC26A4, SLC2A1, SLC2A4RG, SLC2A6, SLC2A9, SLC33A1, SLC35A1, SLC39A1, SLC39A8, SLC3A2, SLC40A1, SLC52A1, SLC52A2, SLC5A10, SLC5A2, SLC67A1, SLC6A4, SLC6A8, SLC7A5, SLC8A1, SLC9A1, SLCO6A1, SLIT2, SLPI, SMAD1, SMAD3, SMAD7, SMARCA4, SMCP, SMN1, SMN2, SMOX, SMPD1, SMPD2, SMPD3, SMS, SMUG1, SNAI1, SNAI2, SNF8, SNTB2, SNX19, SOAT1, SOAT2, SOCS1, SOCS3, SOD1, SOD2, SOD3, SORBS3, SORL1, SORT1, SOS1, SOST, SOX18, SOX6, SP1, SP6, SPARC, SPG7, SPHK1, SPHK2, SPI1, SPON2, SPP1, SPRY1, SPX, SPZ1, SQSTM1, SRC, SREBF1, SREBF2, SRI, SRRM2, SRSF1, SRSF2, SRY, SSBP1, SSRP1, SST, SSTR2, SSTR4, ST14, ST3GAL4, ST6GAL1, ST8SIA1, STAB1, STAR, STAT1, STAT3, STAT4, STAT6, STC2, STEAP4, STIM1, STK11, STK25, STRIP2, STS, STUB1, SUCLA2, SUCNR1, SULT2A1, SUMO1, SYK, SYT1, TAC1, TADA1, TAF3, TAGLN, TBPL2, TBX18, TBX20, TBXA2R, TBXAS1, TCF15, TCF21, TCF7L2, TCIRG1, TDO2, TDRD9, TEK, TERT, TES, TESC, TET2, TET3, TFAM, TFAP2A, TFEB, TFPI, TFPI2, TFRC, TGFB1, TGFB1I1, TGFB2, TGFBI, TGFBR3, TGM2, THBD, THBS1, THBS4, THY1, TICAM2, TIE1, TIMELESS, TIMP1, TIMP3, TIPE1, TIPE2, TLR1, TLR2, TLR3, TLR4, TLR5, TLR6, TLR7, TLR8, TLR9, TM6SF2, TM7SF2, TMED7, TMED7-TICAM2, TMEM18, TMEM98, TMSB10, TNC, TNF, TNFAIP6, TNFRSF11A, TNFRSF11B, TNFRSF12A, TNFRSF13C, TNFRSF14, TNFRSF1A, TNFRSF1B, TNFRSF25, TNFRSF4, TNFRSF6B, TNFRSF9, TNFSF10, TNFSF11, TNFSF12, TNFSF12-TNFSF13, TNFSF13, TNFSF13B, TNFSF14, TNFSF15, TNFSF4, TNFSF9, TNNI3, TNNT2, TOLLIP, TOR2A, TP53, TP63, TP73, TPH1, TPI1, TPM2, TPO, TPT1, TRAF1, TRAF2, TRAF3IP2, TRAF4, TRAF6, TRAM1, TRAT1, TREM1, TRIB3, TRIM13, TRIM14, TRIM21, TRIM28, TRPA1, TRPC1, TRPC3, TRPC5, TRPC6, TRPM6, TRPV1, TRPV4, TRPV5, TSC1, TSLP, TSPAN31, TSPO, TTPA, TTR, TUFM, TUG1, TWIST1, TXN, TXNIP, TXNRD1, TXNRD2, TYMP, TYROBP, UBE2Z, UCP1, UCP2, UFM1, UMOD, UNC5B, USF1, USP20, UTRN, UTS2, UTS2B, VAMP8, VARS1, VAV1, VAV2, VAV3, VCAM1, VCAN, VCL, VDR, VEGFA, VEGFD, VIM, VIP, VKORC1, VLDLR, VNN1, VPS51, VTN, VWF, WDHD1, WDR1, WDR20, WNK1, WNT3A, WNT5A, WRN, WWTR1, XBP1, XDH, XIAP, XPR1, YAP1, YBX1, YWHAZ, ZBTB46, ZC3HC1, ZC4H2, ZEB1, ZFP36, ZGLP1, ZHX2, ZMPSTE24, ZNF148, ZNF202, ZNF263, ZNF318, ZNRD2

Column: mmc2.xlsx-C0020538-Gene
Caption: altered genes of four metabolic diseases were selected from DisGeNET and Open Target database (**Tables S1**)  Table S1. DisGeNET query with four metabolic diseases, related to Figure 1
Genes (2165): A2M, ABAT, ABCA1, ABCA3, ABCA4, ABCB1, ABCB6, ABCC1, ABCC2, ABCC4, ABCC6, ABCC8, ABCC9, ABCG1, ABCG2, ABCG5, ABCG8, ABO, ACACA, ACADSB, ACAT1, ACCS, ACD, ACE, ACE2, ACHE, ACKR3, ACKR4, ACKR5, ACO1, ACP3, ACR, ACSM3, ACSS2, ACTA2, ACTB, ACTC1, ACTN4, ACVR2A, ACVRL1, ADA, ADA2, ADAM11, ADAM17, ADAMTS1, ADAMTS13, ADAMTS16, ADAMTS18, ADAMTS4, ADAMTSL4, ADCY5, ADCYAP1, ADCYAP1R1, ADD1, ADD2, ADD3, ADGRA2, ADGRL3, ADH1B, ADIPOQ, ADIPOR1, ADIPOR2, ADM, ADM2, ADORA1, ADORA2A, ADORA2B, ADRA1A, ADRA1B, ADRA1D, ADRA2A, ADRA2B, ADRA2C, ADRB1, ADRB2, ADRB3, AFG3L2, AFP, AGAP1, AGER, AGFG1, AGPS, AGRP, AGT, AGTR1, AGTR2, AGTRAP, AGXT, AGXT2, AHCYL1, AHR, AHSA1, AHSG, AIMP2, AIP, AKAP10, AKR1A1, AKR1B1, AKR1C3, AKR1C4, AKT1, AKT2, ALAD, ALB, ALDH2, ALDH7A1, ALKBH1, ALMS1, ALOX12, ALOX15, ALOX15B, ALOX5, ALOX5AP, ALX4, AMACR, AMBP, AMH, AMOT, AMY1A, AMY1B, AMY1C, ANGPT1, ANGPT2, ANGPT4, ANGPTL1, ANGPTL3, ANGPTL4, ANGPTL6, ANGPTL7, ANGPTL8, ANO1, ANPEP, ANTXR2, ANXA1, ANXA5, AOC1, AOC2, AOC3, APBB1, APBB1IP, APBB3, APC, APCDD1, APCS, APEH, APEX1, APLN, APLNR, APOA1, APOA4, APOA5, APOB, APOC1, APOC3, APOE, APOH, APOL1, APP, APPBP2, APRT, AQP1, AQP2, AQP4, AQP5, AR, ARCN1, ARF6, ARG1, ARG2, ARHGAP1, ARHGAP31, ARHGAP42, ARHGAP6, ARHGDIA, ARHGEF10, ARHGEF25, ARHGEF28, ARHGEF40, ARID1B, ARID3A, ARL6, ARMC5, ARMS2, ARRB1, ARRB2, ARSA, ARSB, ARSD, ARSL, ART1, ARTN, ASIC1, ASIC2, ASIC3, ASIC5, ATF2, ATG7, ATIC, ATL1, ATM, ATOH7, ATOX1, ATP12A, ATP1A1, ATP1A2, ATP1B1, ATP2A2, ATP2A3, ATP2B1, ATP2B2, ATP2B3, ATP2B4, ATP4A, ATP5F1A, ATP5F1B, ATP5PF, ATP6AP2, ATP6V0A1, ATP6V0A2, ATP7A, ATR, ATXN2, AVP, AVPR1A, AVPR2, AXIN2, AZU1, B2M, B3GAT1, BAAT, BAD, BAG6, BANF1, BAX, BBIP1, BBS1, BBS10, BBS12, BBS2, BBS4, BBS5, BBS7, BBS9, BCAP31, BCHE, BCL2, BCL2A1, BCL2L1, BCL6, BDKRB1, BDKRB2, BDNF, BECN1, BEND3, BEST1, BET1, BGLAP, BGN, BHLHE41, BIRC3, BMAL1, BMP10, BMP2, BMP4, BMP7, BMPER, BMPR1A, BMPR2, BMS1, BNC2, BNIP1, BOLA3, BORCS7, BPIFB4, BRAF, BRCA1, BRCA2, BRD1, BRD2, BRS3, BSCL2, BSG, BSND, BST1, BTBD8, BTG3, BTN2A1, BTNL2, BUB1B, C1QL1, C1QTNF1, C1QTNF3, C1QTNF6, C3, C3AR1, C4BPA, C5, C5AR1, CA14, CA2, CABIN1, CACNA1A, CACNA1C, CACNA1D, CACNA1H, CACNA2D1, CACNB2, CACUL1, CAD, CALB2, CALCA, CALCR, CALCRL, CALD1, CALR, CAMK2A, CAMK4, CAPN1, CAPN10, CAPN5, CAPZA1, CARD14, CARD8, CARTPT, CASP1, CASP3, CASP8, CASP9, CASQ2, CASR, CAST, CASZ1, CAT, CAV1, CAV3, CAVIN4, CBLN2, CBS, CC2D2A, CCDC28B, CCHCR1, CCL11, CCL13, CCL2, CCL21, CCL22, CCL28, CCL5, CCL7, CCN1, CCN2, CCN4, CCND1, CCNE1, CCNL2, CCNQ, CCR2, CCR3, CCR5, CCR7, CD14, CD164L2, CD274, CD28, CD2AP, CD300LG, CD34, CD36, CD38, CD40, CD40LG, CD44, CD46, CD59, CD5L, CD68, CD69, CD82, CD86, CDH13, CDH18, CDH2, CDH23, CDK6, CDKAL1, CDKN1A, CDKN2A, CDKN2B, CDO1, CDSN, CEBPZ, CELA2A, CEP164, CEP19, CEP20, CEP290, CERS5, CETP, CFAP418, CFB, CFH, CFHR1, CFHR3, CFI, CHCHD5, CHDH, CHEK2, CHGA, CHGB, CHI3L1, CHRM2, CHRM3, CHRNA3, CHRNA4, CHST3, CIRBP, CISD2, CISH, CLC, CLCN2, CLCN3, CLCN6, CLCN7, CLCNKA, CLCNKB, CLDN16, CLDN19, CLDN7, CLEC16A, CLIC4, CLOCK, CLTRN, CLU, CMA1, CMKLR1, CMYA5, CNBP, CNN1, CNN2, CNNM2, CNP, CNR1, CNTN3, CNTN4, CNTN5, CNTNAP2, COASY, COL17A1, COL18A1, COL1A1, COL1A2, COL21A1, COL3A1, COL4A1, COL4A2, COL4A3, COL4A4, COL4A5, COL5A1, COL5A2, COL6A5, COL8A1, COL9A1, COL9A2, COL9A3, COMMD5, COMP, COMT, COQ7, CORIN, CORO1A, COX4I1, COX5A, COX5B, COX8A, CPAP, CPB2, CPOX, CPQ, CPS1, CREBBP, CRH, CRHR1, CRHR2, CRIP3, CRISP2, CRK, CRLF1, CRMP1, CROT, CRP, CRY1, CRY2, CRYZ, CSF2, CSF3, CSK, CSMD1, CST3, CTBP1, CTF1, CTH, CTLA4, CTNNB1, CTRL, CTSA, CTSB, CTSC, CTSG, CTSK, CTSL, CUL3, CUX2, CX3CL1, CX3CR1, CXCL1, CXCL12, CXCL2, CXCL5, CXCL8, CXCL9, CXCR1, CXCR2, CXCR3, CXCR4, CXCR6, CYB5R3, CYBA, CYBB, CYGB, CYP11A1, CYP11B1, CYP11B2, CYP17A1, CYP19A1, CYP1A1, CYP1A2, CYP1B1, CYP21A2, CYP24A1, CYP27B1, CYP2A6, CYP2B6, CYP2C18, CYP2C19, CYP2C8, CYP2C9, CYP2D6, CYP2J2, CYP2R1, CYP3A4, CYP3A5, CYP3A7, CYP4A11, CYP4A22, CYP4B1, CYP4F12, CYP4F2, CYP4F3, CYP7A1, DAB2, DAG1, DAPK2, DAPK3, DARS2, DBH, DBI, DBP, DCN, DCP1B, DCTN6, DDAH1, DDAH2, DDR1, DDX53, DECR1, DEGS1, DENR, DES, DHFR, DHX40, DIO1, DIO2, DIS3L2, DKK1, DLD, DLEU7, DLG4, DMD, DNAAF1, DNAJB11, DNM1L, DNM3, DNMT1, DNMT3A, DNTT, DPAGT1, DPEP1, DPP4, DRAM1, DRD1, DRD2, DRD3, DROSHA, DSC3, DST, DUOX1, DUOX2, DUSP1, DUSP2, DUSP5, DYM, DYNLL1, DYRK1B, E2F1, EBF3, EBP, ECE1, EDA, EDA2R, EDN1, EDN2, EDN3, EDNRA, EDNRB, EFEMP1, EFNB1, EFNB2, EFNB3, EGF, EGFR, EGLN1, EGR1, EHMT1, EIF2AK4, EIF4E, EIF4G2, ELANE, ELK3, ELN, ELP1, EMD, EMILIN1, EMILIN2, EML6, ENG, ENHO, ENO1, ENO3, ENPEP, ENPP1, ENTPD1, ENTPD2, EP300, EPAS1, EPHA3, EPHA4, EPHA6, EPHB1, EPHB2, EPHB6, EPHX1, EPHX2, EPO, EPOR, ERAL1, ERAP1, ERBB2, ERCC3, ERCC4, ERCC6, ERCC6L, ERCC8, ESR1, ESR2, ESRRG, ETS1, ETV3, ETV5, EXOSC10, EXT2, EYA3, F10, F11, F11R, F12, F2, F2R, F2RL1, F2RL3, F3, F5, F7, F8, FAAH, FABP1, FABP2, FABP3, FABP4, FADD, FADS1, FAH, FAIM2, FAM131A, FAM20C, FAM78B, FANCD2, FAS, FASLG, FASN, FBL, FBLN2, FBN1, FBRS, FBXO8, FCGR2B, FCN3, FDXR, FES, FGA, FGB, FGD4, FGD5, FGF1, FGF10, FGF2, FGF21, FGF23, FGF5, FGFBP1, FGFR1, FGFR2, FGFR4, FGL2, FHL1, FHL2, FHOD3, FIG4, FIS1, FLCN, FLI1, FLNA, FLT1, FLT4, FLVCR1, FMO3, FMR1, FN1, FNDC1, FNDC5, FOLH1, FOS, FOSB, FOSL2, FOXC1, FOXE3, FOXF1, FOXM1, FOXN1, FOXO1, FOXO3, FOXP3, FOXRED1, FPR1, FPR2, FRMD3, FSCN1, FSD1, FSD1L, FSHR, FTO, FURIN, FUZ, FXN, FXYD2, FZD4, G6PC1, G6PD, GABBR1, GABPA, GAD2, GAL, GAL3ST1, GALNT2, GAST, GATA3, GATA4, GATA5, GBA1, GC, GCA, GCG, GCGR, GCH1, GCK, GCLC, GDF11, GDF15, GDF2, GDNF, GEM, GFAP, GGT1, GGTLC1, GGTLC3, GH1, GHR, GHRH, GHRL, GHSR, GIP, GJA1, GJA4, GJA5, GJB6, GJC1, GLA, GLCCI1, GLCE, GLI2, GLO1, GLP1R, GML, GNA12, GNA14, GNAI2, GNAI3, GNAS, GNB3, GNPDA2, GNRH1, GOLGA6A, GOLM1, GOLPH3, GORASP1, GOSR2, GOT2, GP1BA, GPC3, GPER1, GPI, GPR101, GPR151, GPR162, GPR20, GPR35, GPR37L1, GPR39, GPR42, GPR75, GPR88, GPRC6A, GPT, GPX1, GPX3, GRAP2, GREB1, GRHL1, GRHL3, GRIA1, GRK2, GRK3, GRK4, GRK5, GRK6, GRN, GSK3B, GSR, GSTA1, GSTA5, GSTCD, GSTK1, GSTM1, GSTM2, GSTM3, GSTM5, GSTO1, GSTO2, GSTP1, GSTT1, GSTT2, GUCA2B, GUCY1A1, GUCY1B1, GYPA, GYPB, GYPE, GYS1, H2AX, HAMP, HAP1, HAVCR1, HBA1, HBA2, HBB, HBG1, HBG2, HCAR1, HCRT, HCRTR1, HDAC1, HDAC2, HDAC5, HDAC6, HDAC8, HDAC9, HDHD2, HDLBP, HEBP1, HECTD4, HESX1, HEXIM1, HEY1, HFE, HGD, HGF, HGS, HIF1A, HJV, HLA-A, HLA-B, HLA-C, HLA-DPA1, HLA-DPB1, HLA-DRB1, HLTF, HMBS, HMGB1, HMGCR, HMGCS2, HMOX1, HMOX2, HNF1A, HNF4A, HNRNPD, HNRNPF, HOMER1, HOPX, HOXA11, HOXA3, HOXB7, HP, HPCAL1, HPGDS, HPSE, HPSE2, HPX, HRH3, HSD11B1, HSD11B2, HSD17B4, HSD3B1, HSD3B2, HSP90AA1, HSPA14, HSPA1A, HSPA1B, HSPA1L, HSPA2, HSPA4, HSPB8, HSPD1, HSPG2, HTN1, HTN3, HTR1B, HTR1E, HTR2A, HTR2B, HYLS1, IAPP, ICAM1, ID1, ID2, IDE, IDH1, IDH2, IDUA, IER3, IFI27, IFIH1, IFNA1, IFNA13, IFNA2, IFNB1, IFNG, IFNL2, IFT172, IFT27, IFT54, IGF1, IGF1R, IGF2, IGF2BP2, IGFALS, IGFBP1, IGFBP2, IGFBP3, IKBKB, IKZF5, IL10, IL10RA, IL10RB, IL11, IL12B, IL13, IL15, IL16, IL17A, IL17F, IL18, IL18RAP, IL1A, IL1B, IL1R1, IL1R2, IL1RN, IL2, IL21, IL22, IL23A, IL23R, IL2RA, IL31RA, IL33, IL4, IL4R, IL5RA, IL6, ILF3, ILK, IMPA1, IMPACT, INF2, INHA, INPPL1, INS, INSR, INSRR, INVS, IQCB1, IRAK1, IRF1, IRS1, IRS2, ISG20, ISYNA1, ITGA2, ITGA8, ITGAM, ITGAV, ITGAX, ITGB1BP2, ITGB2, ITGB3, ITGB8, ITM2B, ITPR1, ITPR3, JAG1, JAK2, JPH3, JUN, JUNB, JUND, KALRN, KCNA5, KCNAB1, KCNH1, KCNIP3, KCNJ1, KCNJ11, KCNJ13, KCNJ5, KCNJ8, KCNK3, KCNK9, KCNMA1, KCNMB1, KCNN3, KCNQ1, KCNQ5, KCTD1, KDM1A, KDM5B, KDR, KIF1B, KIF2B, KIR2DS5, KIR3DL1, KIT, KL, KLF15, KLF4, KLF5, KLF6, KLHL29, KLHL3, KLK1, KLK12, KLK3, KLK4, KLK9, KLKB1, KMT2A, KNG1, KNSTRN, KRT16, KRT18, KRT5, KRT8, KYNU, L3MBTL4, LAD1, LAMC2, LARS2, LAT2, LBP, LCE1A, LCE1C, LCN1, LCN2, LCT, LDLR, LDLRAP1, LDOC1, LEMD3, LEP, LEPR, LGALS1, LGALS2, LGALS3, LGR4, LGR6, LHB, LHCGR, LINC02210-CRHR1, LIPA, LIPC, LIPG, LLGL2, LMNA, LMX1B, LOC102723407, LOC102724197, LOC107987479, LOX, LPA, LPAR1, LPAR2, LPAR3, LPIN1, LPL, LRIG2, LRP1, LRP2, LRP5, LRP6, LRPAP1, LRRC10B, LRRC7, LSP1, LSS, LTF, LYN, LYPLAL1, LYZ, LZTFL1, MACROD2, MAFB, MAOA, MAOB, MAP1LC3A, MAP3K10, MAP3K15, MAP3K5, MAP6, MAP9, MAPK1, MAPK14, MAPK3, MAPK8, MAPK9, MARCHF8, MAS1, MAT1A, MAT2A, MAT2B, MBD2, MBL2, MBP, MBTPS1, MC2R, MC3R, MC4R, MCAT, MCIDAS, MCM3AP, MCPH1, MCU, MDH1, MDK, MED23, MEF2A, MEFV, MEPE, MEST, MET, MEX3C, MFAP1, MFAP5, MFN2, MFSD1, MGAM, MGP, MICALL2, MIF, MINDY4, MKKS, MKS1, MLC1, MLXIP, MLXIPL, MLYCD, MMD, MME, MMP1, MMP10, MMP12, MMP14, MMP2, MMP3, MMP7, MMP8, MMP9, MMRN1, MOB3C, MOK, MOV10, MPI, MPL, MPO, MPST, MPV17, MRAP2, MRGPRX1, MRGPRX3, MRGPRX4, MRPL4, MRS2, MSC, MSLN, MSR1, MSTO1, MSX2, MT-CO1, MT-CO2, MT-CO3, MT-CYB, MT-ND1, MT-ND2, MT-ND4, MT-ND5, MT-ND6, MT1A, MTA2, MTHFD1, MTHFR, MTMR9, MTOR, MTPN, MTR, MTRR, MTTP, MUC1, MUC16, MVD, MVP, MX1, MYD88, MYH11, MYH6, MYH7, MYH9, MYL2, MYL3, MYLIP, MYLK, MYO6, MYO9B, MYOC, MYOCD, MYOD1, NAMPT, NAT8, NBEAL2, NCDN, NCF1, NCF2, NCR1, NDFIP2, NDUFA10, NDUFS3, NDUFS4, NDUFS7, NECTIN1, NEDD4L, NEDD9, NEFH, NES, NF1, NFAT5, NFATC2, NFATC3, NFE2L2, NFIL3, NFIX, NFKB1, NFKBIA, NFU1, NFYA, NGB, NGF, NGFR, NHERF1, NHERF2, NHS, NISCH, NKX2-5, NLRC3, NLRP3, NLRP6, NNT, NOD2, NOG, NOS1, NOS2, NOS3, NOTCH1, NOTCH2, NOTCH3, NOVA2, NOX1, NOX3, NOX4, NOX5, NPAS2, NPBWR1, NPC1, NPEPPS, NPHP1, NPHP3, NPHP4, NPHS1, NPHS2, NPL, NPNT, NPPA, NPPB, NPPC, NPR1, NPR3, NPTN, NPTXR, NPW, NPY, NPY1R, NPY2R, NQO1, NR0B1, NR1H3, NR1I2, NR2F2, NR3C1, NR3C2, NR4A1, NR4A3, NR5A1, NREP, NRG1, NRP1, NSD2, NSMCE2, NT5C1A, NT5C2, NT5E, NTN1, NTS, NUCB2, NUDT1, NUPR1, ODC1, OFD1, OGA, OGG1, OGN, OLR1, OPA1, OPN1LW, OPRD1, OPRK1, OPRM1, OR10A4, OR5B12, ORAI1, ORAI3, OSER1, OSGEP, OSR1, OTC, OXER1, OXR1, OXSR1, OXT, OXTR, P2RX1, P2RX3, P2RX4, P2RX6, P2RX7, P2RY12, P2RY2, P2RY6, P3H4, P4HA2, P4HB, PABPC1, PADI1, PADI4, PAEP, PAG1, PAH, PAK1, PAK3, PAM, PAM16, PAQR7, PARP1, PAX5, PC, PCBP4, PCNA, PCSK1, PCSK1N, PCSK6, PCSK9, PCYT1A, PDC, PDCD11, PDCD4, PDE11A, PDE2A, PDE3A, PDE3B, PDE4D, PDE5A, PDE8B, PDGFB, PDGFC, PDGFD, PDGFRA, PDGFRB, PDIA2, PDIA5, PDK1, PDLIM5, PDPK1, PDX1, PEAR1, PECAM1, PER1, PER2, PFKFB3, PFN1, PGF, PGP, PGPEP1, PHACTR1, PHB1, PHEX, PHF14, PHF21A, PHLDA2, PHOX2A, PIEZO1, PIK3CA, PIK3CB, PIK3CD, PIK3CG, PIK3R1, PIN1, PIPOX, PITX2, PKD1, PKD2, PKD2L1, PKHD1, PKM, PLA2G15, PLA2G1B, PLA2G4A, PLA2G5, PLA2G7, PLAG1, PLAT, PLAU, PLCB3, PLCD1, PLCE1, PLCG1, PLD2, PLEKHA7, PLEKHG1, PLEKHH2, PLG, PLIN1, PLN, PLOD1, PLXNA2, PLXNA3, PMM2, PNMT, PNPO, PODXL, POLA1, POLDIP2, POLI, POMC, PON1, PON2, POR, POSTN, POU2F3, POU3F4, POU5F1, POU5F1B, POU6F2, PPARA, PPARD, PPARG, PPARGC1A, PPARGC1B, PPBP, PPIA, PPIB, PPIG, PPL, PPP1CB, PPP1R12A, PPP1R14A, PPP1R9B, PPP3R1, PPP6C, PPP6R2, PPP6R3, PRCP, PRDX2, PRF1, PRH1, PRH2, PRKAA1, PRKAA2, PRKAB1, PRKACA, PRKAG2, PRKAR1A, PRKCA, PRKCB, PRKCD, PRKCE, PRKCG, PRKCH, PRKD1, PRKG1, PRL, PRNP, PROC, PROS1, PRRC2A, PRRT2, PRRX1, PRSS55, PRSS8, PRTN3, PSAT1, PSD4, PSEN1, PSEN2, PSG5, PSMB8, PSMD9, PSMG1, PSTK, PTBP1, PTEN, PTGDR, PTGDR2, PTGDS, PTGER1, PTGER4, PTGES, PTGES2, PTGIS, PTGS1, PTGS2, PTH, PTK2, PTK2B, PTPA, PTPMT1, PTPN1, PTPN11, PTPN22, PTPN5, PTPRD, PTPRJ, PTPRO, PTPRU, PTX3, PUM3, PXDN, PXN, PYY, QDPR, QPCT, RABGAP1L, RABGEF1, RAC1, RAC2, RAD51, RAG1, RALBP1, RAMP1, RAMP2, RAMP3, RAP1A, RAP1B, RAPGEF5, RARRES2, RASA1, RASSF1, RB1CC1, RBFOX2, RBM4, RBM47, RBM8A, RBP4, RCAN1, RCBTB1, RCN2, REG1A, REG3G, RELA, REM1, REN, RENBP, RESP18, REST, RETN, RETNLB, RFC1, RFFL, RGCC, RGL3, RGN, RGS1, RGS2, RGS20, RGS4, RGS5, RHO, RHOA, RHOBTB1, RHOD, RLN1, RLN2, RMDN1, RMDN2, RMDN3, RNF19A, RNF213, RNGTT, RNLS, RNPC3, RNPEP, ROBO4, ROCK1, ROCK2, ROPN1, ROS1, RPGRIP1L, RPL13, RPS6, RPS6KB1, RPTOR, RRAD, RRAS, RRS1, RUBCNL, RUNX1T1, RXFP4, RYR1, RYR2, RYR3, S100A1, S100A12, S100A4, S100A6, S1PR1, SAA1, SAA2, SACM1L, SAGE1, SAP130, SARDH, SCAP, SCARB2, SCD, SCG2, SCGB1A1, SCN10A, SCN8A, SCNN1A, SCNN1B, SCNN1G, SCPEP1, SCT, SDC1, SDCCAG8, SDHB, SDHC, SDK1, SDS, SELE, SELENBP1, SELL, SELP, SELPLG, SEMA3F, SEMA6A, SEMA7A, SENP1, SEPHS1, SERPINA1, SERPINA3, SERPINA5, SERPINA6, SERPINA7, SERPINB2, SERPINC1, SERPINE1, SERPINE2, SERPINF2, SESN2, SESTD1, SETD2, SETD3, SF3B3, SFMBT1, SFRP5, SFTPC, SGCA, SGCZ, SGK1, SGSM3, SH2B1, SH2B3, SHBG, SHC1, SHMT1, SI, SIK1, SIRT1, SIRT2, SIRT3, SIRT5, SIRT6, SLBP, SLC12A1, SLC12A2, SLC12A3, SLC12A6, SLC12A9, SLC16A1, SLC17A5, SLC19A1, SLC22A12, SLC22A2, SLC22A3, SLC22A4, SLC22A5, SLC22A6, SLC22A7, SLC22A8, SLC24A2, SLC25A11, SLC25A20, SLC25A3, SLC26A4, SLC26A6, SLC26A9, SLC28A2, SLC28A3, SLC29A1, SLC29A2, SLC29A3, SLC29A4, SLC2A1, SLC2A10, SLC2A12, SLC2A2, SLC2A3, SLC2A4, SLC2A5, SLC2A6, SLC2A9, SLC30A10, SLC30A8, SLC31A1, SLC33A1, SLC35A1, SLC35F3, SLC36A1, SLC37A4, SLC39A12, SLC39A8, SLC3A1, SLC3A2, SLC48A1, SLC4A1, SLC4A4, SLC4A5, SLC4A7, SLC52A1, SLC52A2, SLC52A3, SLC5A1, SLC5A2, SLC5A4, SLC5A7, SLC6A18, SLC6A19, SLC6A2, SLC6A3, SLC6A4, SLC6A9, SLC7A1, SLC8A1, SLC9A1, SLC9A3, SLC9B2, SLC9C1, SLCO1B1, SLCO1C1, SLCO4C1, SLCO6A1, SLK, SLPI, SMAD2, SMAD3, SMAD4, SMAD6, SMAD7, SMAD9, SMARCA4, SMARCAL1, SMN1, SMN2, SMO, SMS, SMTN, SMUG1, SNAI1, SNAP25, SNX1, SNX5, SOCS3, SOD1, SOD2, SOD3, SORBS1, SORD, SORL1, SORT1, SOS1, SOST, SOX18, SP1, SPARC, SPATA6, SPHK1, SPHK2, SPP1, SPRR2A, SPZ1, SQSTM1, SRA1, SRC, SREBF1, SRF, SRGAP3, SRGN, SRM, SRR, SRXN1, SRY, SSH1, SST, SSTR4, ST3GAL4, ST8SIA4, STAM2, STAT1, STAT3, STAT5A, STIM1, STK11, STK24, STK25, STK3, STK39, STN1, STOX1, STS, STUB1, STYK1, SUCNR1, SUGCT, SULF2, SULT1A3, SULT1A4, SULT1E1, SV2C, SVEP1, SWAP70, SYBU, SYT1, TAC1, TAC3, TACR1, TACR3, TAF1C, TAF7L, TAGLN, TAOK3, TAP1, TAS2R13, TAS2R38, TASOR, TBC1D9, TBX1, TBX2, TBX3, TBX4, TBX5, TBXA2R, TBXAS1, TCEANC, TCF7L2, TCN2, TCOF1, TDO2, TDRD9, TEK, TERF2IP, TERT, TESC, TET2, TFAM, TFG, TFRC, TG, TGFA, TGFB1, TGFB2, TGFB3, TGFBR1, TGFBR2, TGFBR3, TGFBRAP1, TGM2, TH, THBD, THBS1, THBS4, THPO, THRA, TICAM1, TICAM2, TIMP1, TIMP2, TJP2, TLR1, TLR2, TLR3, TLR4, TLR6, TLR8, TLX2, TM7SF2, TMED7, TMED7-TICAM2, TMEM11, TMEM212, TMEM237, TMEM38A, TMEM54, TMEM67, TMEM70, TMSB4X, TNC, TNF, TNFAIP3, TNFRSF10B, TNFRSF11A, TNFRSF11B, TNFRSF1A, TNFRSF1B, TNFSF11, TNFSF13B, TNFSF14, TNNI3, TNXB, TOR2A, TOX, TP53, TP63, TPD52, TPH1, TPM1, TPT1, TRAM1, TREML2, TRH, TRHR, TRIB3, TRIM21, TRIM28, TRIM32, TRIM47, TRIM67, TRIM69, TRIO, TRIP10, TRIP13, TRPA1, TRPC3, TRPC5, TRPC6, TRPM2, TRPM4, TRPM5, TRPM6, TRPM7, TRPM8, TRPV1, TRPV4, TRPV5, TSC1, TSHR, TSHZ1, TSLP, TSPAN33, TTC21B, TTC8, TTN, TTR, TUBB1, TUBB6, TUG1, TWIST1, TXN, TXN2, TXNIP, TXNRD3, UBE2K, UBE2Z, UBTF, UCN, UCN2, UCP1, UCP2, UCP3, UGCG, UGT1A1, ULK3, ULK4, UMOD, UQCRFS1, USE1, USP2, USP8, UTRN, UTS2, UTS2R, VANGL1, VARS2, VASP, VAV2, VAV3, VCAM1, VCL, VDAC1, VDAC2, VDAC3, VDR, VEGFA, VEGFC, VHL, VIP, VIPR2, VKORC1, VNN1, VPS11, VPS51, VTN, VWF, WASF1, WASF3, WASHC5, WBP1L, WDHD1, WDPCP, WDR19, WDR35, WNK1, WNK3, WNK4, WNT2B, WNT4, WNT5A, WRN, WT1, WWC1, XDH, XIRP1, XPC, XPO5, XPR1, XRCC1, XRCC4, XRCC6, XYLT1, XYLT2, YAP1, YES1, YWHAQ, YWHAZ, YY1, YY1AP1, ZBTB7C, ZC3HC1, ZCCHC14, ZDHHC2, ZFAT, ZGLP1, ZGPAT, ZMPSTE24, ZNF260, ZNF318, ZNF536, ZNF652, ZNF77, ZNF831, ZNRD2
